Paper: PMC9243076
Gene lists read by software from the paper's tables and supplementary files (Rummagene). Names were converted to human gene symbols, whatever the organism studied; row order is not kept.

Column: 41598_2022_15099_MOESM1_ESM.xlsx-DEGs-Unnamed_9
Caption: of HEL and LEL ducks, and to identify the genes associated with egg production, **1**  Supplementary Tables
Genes (397): ABCB9 ABCG4 ABLIM1 ABRACL ACADM ACOX2 ADAT2 ADGRG2 ADSS1 AGAP9 AGBL1 AGBL4 AKAP6 ALDH1A1 ALG13 AMACR ANGPTL2 ANKDD1B ANKRD49 AOC3 APIP ARMH4 ARSB ASB1 ASTN1 ATP1B4 B2M B4GALNT3 BCAS1 BCL2L15 BIRC7 BRAF BRDT BSG BST1 C1QTNF12 C1orf21 C6orf62 CA7 CACNA1B CALCA CALHM5 CAPN13 CAPRIN2 CCDC13 CCDC175 CCDC34 CCDC78 CCN1 CCND3 CCR7 CCSAP CD247 CD2BP2 CD80 CDH18 CELSR2 CEP41 CFAP161 CFAP36 CGN CHRNA1 CHST1 CITED4 CLDN1 CLEC19A CNNM2 CNRIP1 CNTD1 CNTN6 CNTNAP5 COL17A1 COL4A1 COMMD5 COQ7 CORIN COX19 CRHR1 CROT CRTAP CRYBG1 CSMD2 CSRNP3 CTBS CTSC CTSH CTSL CTSS CTSZ CYP3A7-CYP3A51P CYP4V2 DAZ4 DBH DCHS2 DDB2 DIS3 DKK3 DNAAF8 DNAH1 DNM3 DRAXIN DSCAML1 DSTN DUOXA1 E2F6 EBF2 EGR3 ENPP3 EPHA6 F10 F3 F8 FABP4 FADS1 FAH FAM110C FAM20C FAT2 FBLN1 FCER2 FGF1 FGF7 FRMD3 FYB2 G6PC2 GABARAPL2 GALNT1 GAMT GBP7 GDF9 GDPD2 GGPS1 GID4 GJA4 GLRX3 GLUL GNAI1 GNAI2 GNAZ GPCPD1 GPR32 GPR39 GRIA1 GRID2IP GRIK2 GRIK3 GRIK4 GRIN2B GRIN3B GSTCD GSTK1 GTPBP6 GUCA1B GUSB H1-8 H3Y1 HAO1 HCN4 HEY2 HGFAC HHATL HMCN2 HMGN2 HNF4A HOXA10 HPCAL4 HSD17B2 HTRA1 HYDIN IL15 IL1RAPL2 ILDR1 IMPA2 INTS12 ISG15 ITGB6 ITM2A ITM2B ITPRID1 IYD JMJD7-PLA2G4B KCNC4 KCTD19 KIAA1191 KIF20B KPNA7 KRT74 LAMA2 LAMP1 LBP LCAT LECT2 LGI1 LHX1 LHX2 LHX4 LHX9 LMO4 LNX1 LRATD2 LRFN2 LRRC17 LRRC52 LRRC56 LRRC7 LY96 LYPD6B LYRM9 LYVE1 MAP2K1 MCEE MDFIC2 MLPH MMP13 MOS MRC1 MTMR4 MTPN MX1 MXRA8 MYBPC1 MYBPHL MYL3 MYLIP MYO1H MYOT MYOZ1 NAA20 NANOGP8 NAV3 NDFIP1 NEFL NGFR NIPAL4 NKX6-3 NMI NR0B1 NR0B2 NREP NRXN3 NTRK3 NUDT5 NUFIP1 OASL OGDHL OTOGL OTOR OVCH1 OVCH2 P2RX6 P2RY13 PABPC3 PAPOLG PARD6A PBLD PCNP PDP2 PDZRN4 PERP PEX13 PGM2 PHPT1 PKD2L1 PKHD1 PLEKHF2 PLK3 PLVAP PNP PODN POGLUT2 POMZP3 POU2F3 PPIC PRAG1 PRAM1 PRDX4 PRKG2 PTPRT PWWP3A QNG1 RAB27B RAB28 RAP1B RASD1 RASGRF2 RASSF6 RBM44 REEP5 RGS6 RGS8 RHEB RHOG RHPN2 RILP RIPOR3 RND1 RNF11 RNF135 RNF32 RNMT RPS6KA2 SAMD3 SCML4 SCNN1G SCPEP1 SDK2 SEPTIN14 SEPTIN7 SERPINB11 SERPINE2 SFXN1 SGCE SGCZ SGIP1 SH3TC2 SINHCAF SLC12A3 SLC13A5 SLC16A1 SLC22A13 SLC26A9 SLC2A12 SLC38A12 SLC39A8 SLC45A3 SLC46A2 SLC4A11 SLC6A19 SMYD2 SNAPC4 SORCS3 SPDYC SPECC1 SRPK2 ST6GALNAC1 STC2 SULT6B1 SUMO3 SYCP2L SYNPR SYPL1 SYT17 TAF13 TAFA4 TAGAP TAT TBC1D22B TBCA TBPL2 TBX5 TDRD9 TFCP2L1 TFPI2 TGIF1 THEMIS2 THOC7 TICRR TIMM21 TM6SF1 TM9SF2 TMCC3 TMEM88 TMOD1 TMPRSS13 TNNT2 TOPORS TPH1 TRAPPC3L TRIM15 TRIM37 TSPO TTC29 TTN TXNDC2 UBE2D1 UBL3 UGT1A10 UNG UPK3A URB2 UROC1 USP49 VSIG10 WDR31 WEE2 WIF1 XIRP1 YOD1 ZAR1L ZFP41 ZNF385C ZNF385D ZNF408 ZNF536 ZNG1A ZNRF4 ZP2

Column: 41598_2022_15099_MOESM1_ESM.xlsx-DEGs-Unnamed_10
Caption: of HEL and LEL ducks, and to identify the genes associated with egg production, **1**  Supplementary Tables
Genes (313): ABCB9 ABCG4 ABLIM1 ABRACL ACOX2 ADAT2 ADGRG2 ADSS1 AGBL1 AGBL4 AKAP6 ALDH1A1 ALG13 AMACR ANGPTL2 ANKDD1B ANKRD49 APIP ARMH4 ARSB ASB1 ASTN1 ATP1B4 B2M B4GALNT3 BCAS1 BCL2L15 BIRC7 BRAF BRDT BSG BST1 C1QTNF12 C1orf21 C6orf62 CA7 CACNA1B CALHM5 CAPN13 CAPRIN2 CCDC13 CCDC34 CCL5 CCN1 CCND3 CCR7 CD247 CDH18 CELSR2 CEP41 CFAP161 CFAP36 CHRNA1 CHST1 CITED4 CLDN1 CLEC19A CNRIP1 CNTN6 CNTNAP5 COL17A1 COL4A1 COQ7 CORIN COX19 CROT CRTAP CRYBG1 CSMD2 CSRNP3 CTBS CTSC CTSH CTSS CTSZ CYP4V2 DBH DDB2 DKK3 DNAH1 DRAXIN DSCAML1 DSTN E2F6 EBF2 EGR3 ENPP3 EPHA6 F10 F3 F8 FABP4 FAH FAM110C FAM20C FAT2 FBLN1 FGF1 FGF7 FRMD3 G6PC2 GABARAPL2 GALNT1 GDPD2 GGPS1 GID4 GJA4 GLRX3 GLUL GNAI1 GNAI2 GNAZ GPCPD1 GPR39 GRIA1 GRIK2 GRIK3 GRIK4 GRIN2B GRIN3B GSTK1 GUCA1B GUSB HAO1 HCN4 HEY2 HGFAC HHATL HMCN2 HNF4A HOXA10 HPCAL4 HSD17B2 HTRA1 IL1RAPL2 ILDR1 IMPA2 INTS12 ISG15 ITGB6 ITM2A ITM2B ITPRID1 IYD KCNC4 KIAA1191 KPNA7 LAMA2 LAMP1 LCAT LGI1 LHX1 LHX2 LHX4 LHX9 LMO4 LNX1 LRATD2 LRFN2 LRRC17 LRRC52 LRRC56 LRRC7 LY96 LYPD6B LYVE1 MAP2K1 MCEE MDFIC2 MLPH MMP13 MOS MTMR4 MTPN MXRA8 MYBPC1 MYL3 MYLIP MYO1H MYOT MYOZ1 NAA20 NDFIP1 NEFL NGFR NIPAL4 NKX6-3 NMI NR0B2 NTRK3 NUDT5 NUFIP1 OGDHL OTOGL OTOR OVCH2 P2RX6 P2RY13 PAPOLG PARD6A PBLD PCNP PDP2 PDZRN4 PEX13 PGM2 PKD2L1 PKHD1 PLEKHF2 PLK3 PNP PODN POGLUT2 POU2F3 PPIC PRAG1 PRDX4 PRKG2 PTPRT QNG1 RAB27B RAB28 RAP1B RASD1 RASGRF2 RASSF6 REEP5 RGS6 RGS8 RHOG RHPN2 RILP RIPOR3 RND1 RNF11 RNF32 RNMT RPS6KA2 SAMD3 SCML4 SCNN1G SCPEP1 SERPINE2 SFXN1 SGCE SGCZ SGIP1 SINHCAF SLC12A3 SLC13A5 SLC16A1 SLC26A9 SLC2A12 SLC38A12 SLC39A8 SLC45A3 SLC46A2 SLC4A11 SLC6A19 SMYD2 SNAPC4 SORCS3 SPECC1 SRPK2 ST6GALNAC1 STC2 SULT6B1 SUMO3 SYCP2L SYNPR SYPL1 SYT17 TAFA4 TAGAP TAT TBPL2 TBX5 TDRD9 TFCP2L1 TFPI2 TGIF1 THEMIS2 THOC7 TICRR TIMM21 TM6SF1 TM9SF2 TMCC3 TMEM88 TMOD1 TMPRSS13 TNNT2 TRAPPC3L TRIM37 TSPO TTC29 TTN UBE2D1 UBL3 UPK3A URB2 UROC1 USP49 VSIG10 WDR31 WEE2 WIF1 YOD1 ZAR1L ZNF385C ZNF385D ZNF536 ZP2

Column: 41598_2022_15099_MOESM1_ESM.xlsx-DEGs-Unnamed_11
Caption: of HEL and LEL ducks, and to identify the genes associated with egg production, **1**  Supplementary Tables
Genes (395): ABCB9 ABCG4 ABLIM1 ABRACL ACADM ACOX2 ADAT2 ADGRG2 ADSS1 AGAP9 AGBL1 AGBL4 AKAP6 ALDH1A1 ALG13 AMACR ANGPTL2 ANKDD1B ANKRD49 AOC3 APIP ARMH4 ARSB ASB1 ASTN1 ATP1B4 B2M B4GALNT3 BCAS1 BCL2L15 BIRC7 BRAF BRDT BSG BST1 BUB1B-PAK6 C1QTNF12 C1orf21 C6orf62 CA7 CACNA1B CALCA CALHM5 CAPN13 CAPRIN2 CCDC13 CCDC175 CCDC34 CCDC78 CCN1 CCND3 CCR7 CCSAP CD247 CD2BP2 CD80 CDH18 CELSR2 CEP41 CFAP161 CFAP36 CGN CHRNA1 CHST1 CITED4 CLDN1 CLEC19A CNNM2 CNRIP1 CNTD1 CNTN6 CNTNAP5 COL17A1 COL4A1 COMMD5 COQ7 CORIN COX19 CRHR1 CROT CRTAP CRYBG1 CSMD2 CSRNP3 CTBS CTSC CTSH CTSL CTSS CTSZ CYP3A7-CYP3A51P CYP4V2 DAZ4 DBH DCHS2 DDB2 DIS3 DKK3 DNAAF8 DNAH1 DNM3 DRAXIN DSCAML1 DSTN DUOXA1 E2F6 EBF2 EGR3 ENPP3 EPHA6 F10 F3 F8 FABP4 FADS1 FAH FAM110C FAM20C FAT2 FBLN1 FCER2 FGF1 FGF7 FRMD3 FYB2 G6PC2 GABARAPL2 GALNT1 GAMT GBP7 GDF9 GDPD2 GGPS1 GID4 GJA4 GLRX3 GLUL GNAI1 GNAI2 GNAZ GPCPD1 GPR32 GPR39 GRIA1 GRID2IP GRIK2 GRIK3 GRIK4 GRIN2B GRIN3B GSTCD GSTK1 GTPBP6 GUCA1B GUSB H1-8 H3Y1 HAO1 HCN4 HEY2 HGFAC HHATL HMCN2 HMGN2 HNF4A HOXA10 HPCAL4 HSD17B2 HTRA1 HYDIN IL15 IL1RAPL2 ILDR1 IMPA2 INTS12 ISG15 ITGB6 ITM2A ITM2B ITPRID1 IYD JMJD7-PLA2G4B KCNC4 KCTD19 KIAA1191 KIF20B KPNA7 KRT74 LAMA2 LAMP1 LBP LCAT LECT2 LGI1 LHX1 LHX2 LHX4 LHX9 LMO4 LNX1 LRATD2 LRFN2 LRRC17 LRRC52 LRRC56 LRRC7 LY96 LYPD6B LYRM9 LYVE1 MAP2K1 MCEE MDFIC2 MLPH MMP13 MOS MRC1 MTMR4 MTPN MX1 MXRA8 MYBPC1 MYBPHL MYL3 MYLIP MYO1H MYOT MYOZ1 NAA20 NANOGP8 NAV3 NDFIP1 NEFL NGFR NIPAL4 NKX6-3 NMI NR0B1 NR0B2 NREP NRXN3 NTRK3 NUDT5 NUFIP1 OASL OGDHL OTOGL OTOR OVCH1 OVCH2 P2RX6 P2RY13 PABPC3 PAPOLG PARD6A PBLD PCNP PDP2 PDZRN4 PERP PEX13 PGM2 PHPT1 PKD2L1 PKHD1 PLEKHF2 PLK3 PLVAP PNP PODN POGLUT2 POMZP3 POU2F3 PPIC PRAG1 PRAM1 PRDX4 PRKG2 PTPRT QNG1 RAB27B RAB28 RAP1B RASD1 RASGRF2 RASSF6 RBM44 REEP5 RGS6 RGS8 RHEB RHOG RHPN2 RILP RIPOR3 RND1 RNF11 RNF135 RNF32 RNMT RPS6KA2 SAMD3 SCML4 SCNN1G SCPEP1 SDK2 SERPINB11 SERPINE2 SFXN1 SGCE SGCZ SGIP1 SH3TC2 SINHCAF SLC12A3 SLC13A5 SLC16A1 SLC22A13 SLC26A9 SLC2A12 SLC38A12 SLC39A8 SLC45A3 SLC46A2 SLC4A11 SLC6A19 SMYD2 SNAPC4 SORCS3 SPDYC SPECC1 SRPK2 ST6GALNAC1 STC2 SULT6B1 SUMO3 SYCP2L SYNPR SYPL1 SYT17 TAF13 TAFA4 TAGAP TAT TBC1D22B TBCA TBPL2 TBX5 TDRD9 TFCP2L1 TFPI2 TGIF1 THEMIS2 THOC7 TICRR TIMM21 TM6SF1 TM9SF2 TMCC3 TMEM88 TMOD1 TMPRSS13 TNNT2 TOPORS TPH1 TRAPPC3L TRIM15 TRIM37 TSPO TTC29 TTN TXNDC2 UBE2D1 UBL3 UGT1A10 UNG UPK3A URB2 UROC1 USP49 VSIG10 WDR31 WEE2 WIF1 XIRP1 YOD1 ZAR1L ZFP41 ZNF385C ZNF385D ZNF408 ZNF536 ZNG1A ZNRF4 ZP2

Column: 41598_2022_15099_MOESM1_ESM.xlsx-Sheet3-Supplementary_Table_5_The_list_of_primers_used_in_the_qRT-PCR
Caption: of HEL and LEL ducks, and to identify the genes associated with egg production, **1**  Supplementary Tables
Genes (7): CCL5 LRFN2 LY96 OVCH1 PERP RIN2 TAFA4

Column: 41598_2022_Article_15099.nxml--Gene
Caption: 0.1 & P < 0.005 between the HEL and LEL ovarian tissues (Supplementary Table **2**)  The list of differentially expressed genes associated with egg productionLHX9GRIA1DBHTBPL2SYCP2LKPNA7MOSZAR1LTATHSD17B2SLC13A5PARD6A/ PAR6SGCZBCAS1CLDN1CAPRIN2STC2PLK3RPS6KA2CITED4RAB27BSLC16A1ATP1B4PODNTSPOGALNT1SERPINE2BSGLAMP1FGF7ENPP3MYLIPCCL5ACOX2TGIF1WIF1LY96P2RX6
Genes (37): ACOX2 ATP1B4 BCAS1 BSG CAPRIN2 CCL5 CITED4 CLDN1 DBH ENPP3 FGF7 GALNT1 GRIA1 HSD17B2 KPNA7 LAMP1 LHX9 LY96 MOS MYLIP P2RX6 PLK3 PODN RAB27B RPS6KA2 SERPINE2 SGCZ SLC13A5 SLC16A1 STC2 SYCP2L TAT TBPL2 TGIF1 TSPO WIF1 ZAR1L
